Paper: PMC11704871
Source: Rummagene, which extracts columns of genes from supplementary tables. Genes are given as human symbols even where the study used another organism, and not in the table's order.

Column: Supplementary_Data4.xlsx-2370_target_genes-Table_SIII_Potential_target_genes_for_PAXIP1
Genes (2355): METTL21A FAM53B PCID2 FNBP1 GLT8D1 CSNK2A1 ZNF343 ZNF337 PRPF40A POLR2C FAM216A GIPC2 PHF3 MRPL39 TP53I3 COQ6 SKIDA1 HPCAL1 TXNDC9 CCNL1 ENGASE SRSF5 SPATA1 ETFB LRRC59 CPN2 TPD52L2 SSC4D SEMA4B NUDCD2 WFIKKN1 ORAI3 SAXO2 APOA1 THUMPD1 ACSL5 FZD5 TMEM14B FBXO36 CYP2S1 SCAP FITM2 TCEA1 SLC27A5 H4C3 EIF4B DTD2 MRPL48 SLC12A4 NET1 UNC80 CDK5RAP1 MAPK1IP1L PHGDH TRMT61B SMIM14 ZNG1B GARS1 TEFM C1RL QPRT SRFBP1 CYREN SNX5 PSMD13 PCED1A FRS3 NAA20 PRLR COX20 UBE2D4 FAM86B2 PARP4 TMEM181 ZCWPW1 PPAT SCFD1 ZNF341 VANGL1 CES2 ZNF444 RFESD TUBG1 ELMO1 CMC2 TMEM9 ATF7IP IBTK TAB1 TBL1X PLEKHM3 TRIM56 STARD4 LARGE2 AGXT SEC14L4 MTERF3 ZC3H11A COQ9 ABLIM1 TMEM184A IRF2 GTPBP8 ISOC1 IDH3A CCDC125 SP3 ERF ETFDH PCYT1B DDX28 GRINA GADD45A NEDD1 HNRNPH1 AHSG MLLT11 SLC25A20 EXD2 TCFL5 OSBPL8 ZNF740 E2F3 COMMD2 HDAC4 HSD3B7 DCP1B HNRNPA3 IFT88 POLDIP3 PEX11A SH3TC1 GOLPH3 ZNF174 CHST15 ZBTB37 MAPKBP1 MRPS15 TIMM23 TBCCD1 KDSR EPS8L3 PJVK TMCO6 DNAJC11 SYS1 MTHFD1L GMDS CTNNB1 PGGT1B ELP3 KIAA0232 CYP20A1 REXO5 SDCBP2 PFDN4 REL GTF2H2 M6PR MAD2L1BP PAQR9 MAPRE2 CRAT NEDD9 CEP170B STK11IP NDRG1 CHD8 GSPT1 PSMD7 FBXO33 WASHC2C SIRT1 AFF4 SOCS5 CMC1 TIMM13 SPINK1 ZNF398 DHTKD1 THAP1 PEX13 TINF2 CMTM8 LOC728392 PAICS TMEM86B ERCC6L2 NR1I3 GIGYF1 PPP1R9A NR0B2 LFNG ACYP2 LHFPL5 ATP5MC2 RBP4 PHAF1 TEX22 MSANTD2 TREH GRAMD1A PMS2 DBI AP1AR MVK BMS1 SNX30 TFF3 CELSR3 GNE ZNF410 C1orf115 TXNIP SLC9B1 GMEB2 LLGL1 TYMP ACVR1 AFM GLUD1 SMG5 UBFD1 LARS2 RMND5A GTF2IRD2 PEX5 PDS5A DMTN RBBP9 RNASEH1 HADHB CCL15 UTP14C BCL7B HNRNPD LOX NOTCH2NLB HERC3 HTR5A ABCC11 TMEM120A EMC1 FYB2 OBSL1 SLC51B RNF207 ITPRIPL2 MSLN DENND2B LATS1 LRP10 H4C14 PRKCZ KAZALD1 DDX59 CCZ1B ACSL3 ASGR2 PPP2R5A PHF1 BCL2L2-PABPN1 GYG2 PRDX2 LMO7 TEAD2 CEP135 MRTO4 KPNA7 RAD17 MTF2 DUSP3 DYNC2LI1 TBC1D30 H4C15 TMEM98 HP TGIF1 NELFCD DHRS3 RPL5 CAST SLC25A21 SLC22A7 DUSP6 G2E3 IFRD1 PAQR4 FAM177A1 ACY1 CHMP6 VOPP1 GORASP2 PET117 FUS PDE11A PGC RNF19A TRMT11 MICU1 POLR3E PRR5 PANK1 EIF4E2 MIER1 NOP9 PHF14 MRPL15 ATP5PD FBXW5 UFL1 SERPINF2 SLC11A2 ZNF101 PCK2 BDH1 ESF1 PITX1 DCAF17 CCDC93 TUBG2 CREM BBIP1 CCR10 PHKA2 NUP153 NBPF1 TK1 CLN8 AS3MT JUNB DGKD TMX4 PTK2B TUBGCP3 CPB2 C11orf91 TIGD1 PHF10 HS3ST2 CAMKK2 IL6R THEM4 PDGFB UQCC6 ACOT7 SDHAF4 ARHGAP1 ATXN7L1 MFSD1 SVOP RNF6 GCKR CYB5R4 CAMSAP3 ACSS1 SELENOP MMADHC RSL1D1 OGDHL HNRNPR TCP1 INHBC LAMP1 TNFSF4 NAPB SLC12A5 TYMS ATP5MF CD55 TIMMDC1 PCBP4 ALDOC TLE6 PARD6A MLLT10 PLPP6 ZNF501 PYGL CD99 MOGAT3 RUVBL1 POLE4 DNAJA2 CPSF4L MYLK3 CRYGC ANO6 FGL1 TRIP4 MEP1A RBMS1 GSS PGP TATDN3 SPATS2L GLRA1 PANK2 WDR36 TSPAN4 CIAPIN1 TMEM106B PIPOX IL1RAP SECISBP2 HIRA SCN9A CDC73 SIX5 EPHX2 NEK2 ESYT3 GAB1 INO80 POM121 C1orf210 WDR33 INSR MARVELD2 SNAP25 AFG3L2 ZNF638 CAMLG VPS28 RTTN HBP1 SORBS2 AAGAB SULT1A4 CREBL2 DRAM1 ACE2 CIC CIRSR ZBED4 TBCD TUBB4B CPPED1 ERLN SIAE TTC31 ASH2L IL11RA BATF2 SGK2 MOK POLR2A HPCA NINJ1 ZNF589 OSMR ZFAND5 GALNT2 UBE2D3 ANKEF1 PLIN2 TMBIM6 DDX41 PCK1 ADSL NUBP1 RPS15A GREB1 COA5 DSP TTC39C PTPRG MYORG ARPC4 FBXL20 ADAP1 THNSL1 TEX10 PRICKLE4 UBA6 FBXO2 CCNI SHH STYX MRPS18C TMEM186 USP32 TCTN3 KAT6A PGLYRP2 MYH7B RFFL QNG1 SRSF2 RPL31 SLC60A2 STAT1 PDE4DIP C12orf57 SCAF8 PIGH HMMR RBM42 S100PBP HMGCS1 VPS51 UNKL DTNBP1 RNF43 SLC17A5 TTC23L ITGB5 ERCC1 C8orf33 NDUFAF6 GSE1 ENPP7 NDST2 KLHDC7A CTH IFIT3 ERBB3 PDE4C CDK18 C3 ZKSCAN2 MAPK13 MAPK8IP2 DHRS4 THRAP3 MBNL1 COPS8 ZNF354B ARL8B MAT2A PARP9 NOTCH2NLC SLC25A13 RBP5 EPO PKP4 CLIC1 MDC1 KLHDC4 PNPT1 DLC1 TMEM39B NDRG2 HELQ EIF4A1 CLDN15 NUDT19 ANK1 ZNG1F CEP57 CDK6 GPATCH8 MTMR4 ESCO1 MRPS23 CCNT2 CRNKL1 RUSF1 NFE2 SLC22A4 PTCD2 NUP210 LZIC MIA2 TCIRG1 TASOR2 BRD10 MXD1 TEF ZFAND2B PRRT1 GTF2H2C_2 KCNMB3 CPT2 ASB9 SH3TC2 NDUFAF5 WDR90 SERPINF1 GABARAPL1 ACTRT3 GALM SVIL RBSN SUN2 SMPDL3A PKIG GEMIN5 SF3B2 CYP3A43 MNX1 CDKN1A TOP1MT TXNDC11 IQSEC3 ALG3 GCFC2 RO60 EIF4EBP3 ATG10 GRK4 FOXA1 EHHADH WHR1 MOV10L1 XPO1 GSN SLC20A1 ZNF441 CUL4A SST ACOX2 BIRC2 AIMP2 NFATC2 SLC13A5 ZNF853 ATR NPAS4 TVP23B TAF3 KLHL27 EIF3A SOWAHD DIDO1 EEIG1 SH3PXD2A LRP1 CIZ1 CD68 DNAJC10 PKLR MAB21L4 NT5C2 MAP2K3 AP1G2 MATCAP1 SERTAD3 CSRP1 WASHC2A EPHA10 RNASET2 UBA5 SDE2 HADHA AKR1C4 SLC24A1 DUS1L REXO4 SORT1 MRPS27 SMIM1 FABP1 SPAG16 USP10 SLC25A42 SCRN3 AK6 RRP7A YJU2B ALKBH7 EPB41L4B IMMT PIM1 EEF1AKMT2 PDZK1 FANCE KDM8 LEAP2 NUDCD1 BCAR3 CEP295 YTHDF2 TUBD1 ENC1 ZNF512B PICALM CCDC50 TFDP2 FRG1 MEMO1 UGT2B7 CBFA2T2 NSUN6 SYT1 MBD6 WDR12 EGLN2 MSL1 NDE1 MLX NDUFAB1 ZSCAN32 PTDSS1 ISG20 RAD50 EEF1AKMT4-ECE2 RPS23 HEMK2 ABCA3 NEMP2 RPL36AL STEAP2 INHBE ETV4 BCL2L11 EIF5B CCDC43 SNX27 IL7 CHST10 FAM149B1 FAM162A PANK3 YARS1 AJM1 CCS CNPY3 SLC38A5 PDE4D NSL1 METTL2A PCIF1 LMF1 MTX1 DDX1 TGIF2 GXYLT1 AZI2 DEPP1 APIP RBM12 MPND GPHA2 TNRC6B GTPBP10 TLDC2 ANTXR2 DXO FLYWCH2 ATXN7 ATP1B1 MIXL1 HSP90AB1 RAD9A SERPINA11 TMT1B ATXN2L ESRRA YBEY CNPPD1 ZNF165 SPPL2A EBAG9 MAPKAPK3 FOXN2 KANK2 SLC41A2 NCBP3 KCNB1 LMTK1 SMAGP IGF2BP1 HIBCH FOXQ1 ARFIP1 FAM133B CCAR2 FOXA2 NAT8 HES1 EIF6 EIF1AD CPSF3 THBS3 ALG11 SRP68 PIGY VSNL1 MIX23 S100A16 PAFAH1B3 CLK1 ZBTB40 SLC25A5 ANKRD37 EPM2A ADK KIFC3 CHKA RBL1 CACFD1 DONSON LSM2 WDR48 EIF3B CTDP1 C1GALT1 PLD1 GSTA4 PDLIM2 RAD54L2 PALM2AKAP2 TMEM114 MSRB2 C2orf76 HEATR5A DNMT3A PNPO HMGCL NUP54 GSDMD DHRS4L2 SERPINA10 SPTBN1 SNX13 SYNCRIP C11orf71 HSD17B11 ZGPAT RNF103 MEX3C MTCH2 MED31 HTT TMEM87B TRIM26 HDDC2 TLX2 COMT RABGEF1 ABCD3 ATP5MC3 BRPF1 SLC39A5 USP47 AGFG2 FAM8A1 DNTTIP1 CRK USP14 HDAC2 LIMS1 DCLRE1B TM4SF5 TAX1BP3 BPIFB2 PSMA1 WEE1 NAB2 RCAN1 PPM1D DPP9 SRSF1 NABP1 STX6 ZNF248 NAALAD2 DDC BAZ2A C2CD2 POC1A PLS1 C4BPA DDX19B HEBP2 NRBF2 YWHAB OSGIN1 ANXA9 SEPTIN9 ATP5IF1 YPEL3 CYLD CSTF1 F10 TMEM14C SERPINB6 F13B ASPHD1 FRS2 NFIA TJAP1 SMARCD2 YAP1 TMEM256 RAP1GAP2 ARFRP1 SNRPA1 CAMK2N1 ZSCAN26 YWHAG NCOA7 KRTAP2-3 NECAB3 PCGF2 PRXL2A BCL9L RIPPLY1 PERP SRRM2 PLK3 PRODH2 IFNGR1 KDM3A PNRC1 LMAN1 IL4R IST1 ANKAR SLC34A3 MYDGF ACO1 ABCF3 H3C7 SLC5A11 FAM76B MFF SLC36A1 RPIA MKLN1 ARHGAP27 CCDC92B CARF ZNRF1 ACD AGT TMEM37 GOSR2 DUSP12 EEFSEC ZNF180 TRIM37 SCRT1 NHEJ1 MAPK8 GATA4 SLC41A3 PYROXD2 H1-4 CWC25 GPT CCR6 AIG1 HMGB1 CDK4 NME1 SMLR1 LSM5 SLC30A1 INHA LGALS3BP USP9X G6PC3 MRPL45 POFUT3 TSN IL1RN IKBKG CENPT U2SURP PROS1 SF3A3 AMACR PPP6R1 TOB1 DAGLB LDHA BCAS1 STN1 DR1 SKIC2 KRT19 HSD17B4 ORM2 HEXB EIF2D MGST2 DCP1A SPNS1 KRTAP5-7 MAML3 GHRL PRMT5 NELFE KLF16 KIF21A PCNX4 TVP23C PTGDR2 SLC39A13 SLBP EMP2 EEF1AKMT1 TRIP12 HAL GFOD1 GCHFR JAK3 NDUFS7 HPS4 TTI1 RCOR3 IQCN ASPDH TADA1 LTBR AKR1C3 SNRPC ATP11A ARHGAP24 PTPRS NODAL CD164 PEX2 MARF1 ASXL2 PPCDC MYADM NAGLU ORAI1 ASGR1 ZNF497 MBLAC2 GLTPD2 LRRC40 PIF1 UGDH RAP2C SYNGR2 ELF3 UHRF1 B3GAT3 C4BPB CIAO1 MRPL40 AP4B1 SLC22A9 PYURF VRK2 COG7 DNAJC6 ANKRD36 PCMTD2 SLC10A5 IL32 ADAM17 TBX3 CALML4 PWWP2B LRRC61 SEC11A BTBD19 WDR93 SLC35D1 ACACB MTHFD2L CFL2 SLC26A1 CSNK1A1 FMNL3 SLC39A3 SERPIND1 ARRB1 ZNF251 USP15 TIPARP DERPC JMJD1C STBD1 TSG101 OPA3 SLC39A7 ACBD6 PCTP ZNF761 CREB3L3 SLCO2A1 CEP250 RGPD8 CBS THUMPD3 ENO1 UGT2A3 CITED2 SERPINA7 TOB2 CYP19A1 PPT2 KIF16B CD320 ZNF408 RPGR ATXN1 MARK2 TFRC KANK1 H4C12 SPA17 TM2D1 SNF8 SLC25A36 RPS18 SRARP MAOB MGME1 ZNF8 ST6GALNAC6 AURKA RECQL4 SHBG PGK1 LSM14B RHOBTB2 SSNA1 UNC50 TOP3B ELK4 ZNF816-ZNF321P AKAP19 MYO1B IGFALS PDE8A GPR35 HES3 MTRES1 ALAS1 SHPRH ABITRAM KIF13B ZNF57 ZBTB4 VIL1 ZCWPW2 RP9 CCNT1 CSRNP1 RPL22 ERMARD ZFAND3 TMEM140 ZDHHC11 ASPA SLC39A6 TBPL1 BCAR1 PAPOLA PYGB IL4I1 WDR74 CMTR2 TNFRSF12A CCNC APOA2 LRP2BP FCHSD2 SLC22A11 LTV1 CDC42SE1 CLYBL COPS4 LARP1 VAX2 GZF1 ABHD12 SLC7A9 WTAP COX10 CYBA SACK1D MIEN1 ZFAND6 RANBP3 ZNF764 HELZ PSMC4 GSTK1 GPT2 RANBP6 KIAA1958 TMBIM1 ZCCHC4 GJC2 NACA TCAF1 SHC2 SIRT5 CBY3 CCDC87 EZH1 CCDC34 ABTB2 SMAD5 ECD PSMD3 PMM2 PDHB NEU4 GNS SHFL DRG2 DYNLT4 WWC2 NUFIP2 MRPL58 SMIM26 RAB5A SLC45A4 STK4 SDC1 PPP1R3C PSMD14 TFR2 MTG2 SPRYD4 DHRS1 TINAGL1 RPL22L1 SF3B5 AJUBA RNF186 SSR3 MRPL4 RNF31 SPHK1 EXOC2 DMTF1 IGSF23 CYP27A1 BMF RAB37 NDUFV1 YTHDF1 NQO2 HRCT1 STAT3 KLC4 ASXL1 UGT2B4 TSC22D4 FUCA2 PERCC1 MFN2 ETFA PTPRK CARMIL1 RAB42 ELP1 CLIC4 DOK4 SMG1 IL15RA PPL LCK RTKN HSPE1 BLOC1S6 PLOD2 CAMK1 DNAJB2 PRDX4 LRP6 SLC44A1 COQ8A PVALEF PRKACA SH3BGRL2 HGFAC NEK7 STK35 C8B TRMO CLTC LYL1 COIL CCDC122 CROT NPM1 KBTBD4 BRIP1 GNAI2 HIC2 TRIM13 ANKRD13D DCPH1 RFXANK IRF5 DSCAML1 UPP1 TRUB1 SYN3 PNKP GAS2L3 PRELID2 PKN2 FAAP20 ANKRD36C NARS1 PEX10 ZC3H6 CDCA7 MMP15 NUP214 PGAP1 RANBP1 MISO1 DENND4B BRD2 PDXP KLRG1 HIPK1 BUD13 A1BG FAM107B CALD1 ZNF425 UROC1 BORCS7 CISD2 LRP12 IQGAP2 COMMD1 POLR3G CNOT6L SLC25A46 ING1 FLOT1 C8A MEST ITGAV GID8 FAM161B BORCS8 SLC67A1 ZNF24 SHLD2 RRAGA CRIPT FAM227B HGD EFNA1 BRMS1L TCF12 ZNF600 METAP2 CISH DNAH14 DENND5B SIK2 EXOC3L4 MINDY2 UIMC1 TMEM242 KRTAP10-12 NEURL2 AMT METAP1D WDR31 PCNA IFT74 SIKE1 SHF ATF7-NPFF INAVA JAG1 ERI2 TEN1 SNX7 PRMT7 RNF149 DHRS11 ARIH1 ARPC4-TTLL3 ENPP1 APOC3 CENPO NAAA CCNG2 SRRM3 EFCAB10 EEF1AKMT4 MRPS21 EPS8L2 CAPG FERMT1 CCL20 RAP1GAP TIGD2 TRAF4 RGPD5 ACOT13 C1orf53 DRC7 MED20 ENDOV RMC1 NIPSNAP1 KRTAP3-1 ABCC6 EMC6 H4C5 SLC61A1 AHI1 STMN3 SEZ6 EAPP CHI3L2 APOH PLAA C17orf100 PHF13 PDCD6IP ANKS4B LIPT1 FBXL18 AKAP10 SAT2 NCOA3 RSAD1 S100A2 MMAA ZNF837 ACTR3 SLC35D2 NR1D1 MON1A MYH7 CCDC68 ENTPD8 AXL TJP2 SRSF4 TMEM127 HYAL2 IDE RARS1 ARHGEF17 GMCL1 DLGAP4 CHRNB2 GDAP1 PSMF1 EIF5 UBAP2L NDUFS3 PGBD2 TCEA2 PSME3 IDH3B PLTP RPS7 ADD3 AP5S1 DICER1 EPHX1 GRB7 LAMC1 TNIP1 SCAPER DECR1 REV3L LCAT DRAP1 EARS2 USP22 FIZ1 AMPD2 MTX2 LZTS3 MARCHF8 CYP4F11 FTCD CHD9 DSTN SERPINC1 WASL ARL5A HMGA1 WASHC4 OTUD7B IFT38 UTP11 LIG1 AK3 RNF128 ZNF184 TMEM101 FNIP1 CX3CL1 SOS1 TCIM OAZ2 APOL1 SHOC2 PGPEP1 TNS1 MXRA8 FTCDNL1 RAVER1 HEXIM2 TMEM41A TOMM20L ZNF76 RPH3AL RHOH FAM217B NID1 FGFR4 ADGRA1 USP42 PRR19 ARSB RNF146 SNX3 LAMTOR5 WDR11 RCL1 SLC22A3 PINK1 SPIDR SCN11A N4BP2L1 PRAP1 ATAD2B MAPK6 ZC3H14 MGAT1 HPR PFKFB4 ANKRD65 SNAI1 LOC110384692 NRSN2 ZNF696 CES1 RNF138 SLC7A6 BIRC6 DHDDS C1QTNF6 MRRF SPATA6L HPN FAM43B TSGA10 CFAP61 KHDRBS1 MIA3 ADAT2 MAF1 PRKN BHLHE40 TAOK3 ABAT EMC2 UBE2E3 GDAP1L1 FUT6 NR2C1 MRPS35 PLEKHA8 SPOP B3GNT2 EFCAB7 BFSP1 MYO7A TOP1 ZCCHC3 GPBP1 MOB4 GDPGP1 ACOT1 ACTR3C GGT7 CMTR1 ELP2 UGP2 ZNF44 NUCLEOLIN NFKBIZ ITGB1BP1 ARL6IP1 BRWD1 MET GPN3 USPL1 KDELR1 LBX2 VTN F11 PLEKHG6 DNAJA3 IDH1 SREBF1 WDR45 NGEF C4B_2 RFC1 SHISA5 PRDM10 SYP RMDN2 SLCO2B1 ACYP1 AAR2 GTF2A1 RBBP6 GUSB LMNTD2 AKAP1 ZNF397 BAZ2B PLPPR1 F12 TARS1 PRRT1B METTL9 ATAD2 NMNAT1 SCAND1 ARFGAP2 ZNF48 DPY19L4 PCBP2 ATP7B MAP3K11 ACAD9 QRICH1 TCAIM WDFY1 ZNF3 DRC8 CNOT8 CASS4 PCMT1 TRIQK CPLX2 IPO4 PEX3 PELO DNAI4 MIMS2 SERTAD2 DYM PPP2R5C CUL5 CSAD SLC16A3 PCYT2 AFMID SNX2 L1CAM NPPB PIK3C2B UTP4 ZFP1 CCN5 ZNF219 SMARCAD1 ZBTB45 DAAM1 HBS1L CLCN6 COX17 EIF2AK3 RPL27 GTF2H4 ABI2 SAA4 ATP6V0D1 MC1R TRAPPC12 PABPN1 SLC19A2 NUP62 FUT5 PGRMC2 TRIM15 CCT6A EVA1B MEPCE PEX39 PRDX1 TDP2 DNAJB12 SSBP4 MTERF4 HDAC1 NFE2L2 CFAP20 LIG3 MANSC1 SULT2A1 GPRC5C ECI1 CIDEC CABLES2 DTWD1 BIRC7 LYZ TTC6 HNMT ZNF816 RSRC1 MED23 IGHMBP2 ZMYND8 CD74 ZC3H12D PRAG1 DIS3L2 IRF2BPL PIGF HAAO FGD4 SPG7 PIK3R3 CNEP1R1 POLR2H HOXA4 SLC35H1 RIF1 GSTCD SOD2 NPM2 NCOA2 FBXW2 KPNB1 CYP4F12 PAOX ABCC3 ATP5MF-PTCD1 NEK9 ALKBH5 NFE2L1 RSPH3 SLC5A9 MAN2C1 RNF38 RPS6KB1 BANF1 ITIH3 RRAS DCAF10 CLDN14 NDUFB6 TOMM22 TXNRD2 TIGD4 CALM1 SARM1 GAMT C4A NBR1 VWA7 SSTR5 KAT5 SEMA4G TM9SF1 NGDN FGA C11orf68 DIAPH1 KIAA1217 ANKRD1 EMC9 GCLC NMBR C4orf46 ATP5F1E SLC2A14 MTARC2 HSPD1 FAT4 CYB5A CYP4F3 GNAT2 BHLHA15 STX18 RIN1 BCL7C COPS7B SOAT2 MRPL20 ZNF670 KLF11 FBXO4 NUDT15 ZNF787 PYROXD1 ICE2 VGF HUS1 MAVS LTAP1 CPNE9 ZDHHC17 SLC19A3 SEC62 AURKAIP1 RABIF F7 CCDC88A SEPTIN7 ANKRD36B BCAT1 KRT8 CNP ZNF622 PABPC1 PARL PIP4P2 CCT4 CCN2 TBC1D1 SMG8 TTI2 AP3S2 SMC3 PDCL3 CHD3 NIPSNAP2 LOC112694756 KLHL20 NDUFC2-KCTD14 NHLRC1 RESF1 XRN2 RB1CC1 ZBTB26 TCP11L2 SEC16B LYRM1 DUSP9 C8G GAS2 RAB11A SGPP1 ELF2 MCRIP1 STAG2 TOR4A CTDSP2 LDLRAD4 MMP24 F2 FANCL ADISSP ACAT2 GPCPD1 MAGI1 EDC4 HSPE1-MOB4 MAP2K7 WAC PHLDB2 CYB5R3 TM2D3 UBE2Q1 SKA1 C17orf75 RABL2B EFL1 PPIC TIMCC ACOX1 SPATA2 MIPOL1 EIF4ENIF1 SLC2A4RG PHACTR4 SPAST SMIM11 TGFBR3 ARSF EBI3 ORMDL3 MSL2 ACSL1 SPG11 SNX16 RMND1 MCM3AP GSR PPP4R3B DNAJC16 SLC22A23 UNK MATN3 SS18 CRKL NFAT5 MARCHF7 NUP93 TACO1 ATF5 SARDH BARD1 THTPA OCEL1 HINT3 FAM151B ATXN1L TRIB1 PSMA6 PTPN4 OSBP2 GNG4 CZIB DCDC1 C6orf136 ATXN2 SERPINB9 CAVIN1 CNTNAP1 MIDEAS UBQLN1 NUTF2 PDE3B LRRC75B PRPF6 DEAF1 REP15 PIKFYVE PROC TTC21B GDF15 TTLL4 WNK4 VAMP5 METTL8 PACSIN3 KIZ ZNF335 FAM168A MRPL21 ETS2 NRL APOM CHRM4 KATNA1 PNKD RORC SLC25A10 GOT2 MTARC1 RHBDD1 ZSWIM9 PIWIL2 PRKRA SERPINA1 GDF5 CDKN2AIP NFATC3 CUL7 C4B MXRA7 PLXNB2 CBX8 SMYD5 ID1 ZNF326 LETMD1 IL40 SIRT3 EFHB RIN3 SETBP1 LENG9 ALAD JADE1 NPTXR CRH PPIL4 PSPH WTIP PRDX3 CYP8B1 ZNF443 CHD1 PTRHD1 GRB2 AQP11 SRSF11 LRRC14 PACSIN2 SRP54 ZNG1E R3HCC1 CREBRF USP34 BCL2L2 FAABTP PEF1 COQ7 ART5 TRIM50 C18orf21 RPL37A PTPRN APOC2 GTF2F1 SEC23A SMARCE1 ITGA1 TRMU RXRB PTGR2 ADGRG3 ZNF827 FAM186A NOP14 NSFL1C ANGPTL8 PIP4K2B NOC3L TTPAL TMEM177 NAPG ORM1 ST3GAL2 RNF213 UBE2Z CPVL IKZF3 RASSF7 AIFM2 NOL11 CPHXL CCDC107 BLOC1S5 DUS2 CHST13 IRF9 EBPL NDUFC2 ARMC5 MICU2 XKR7 EPS8 FBLN1 THPO CDIP1 SNRPB NIBAN2 DNA2 TUFM AMBP NOL7 GTF3C3 HPX IQCH SULT1A3 P4HA1 HINT2 CYBC1 DCLRE1C CDHR2 AGMAT TRNP1 TAF9 DIXDC1 EGR1 ZNF181 RANBP2 ANLN RBCK1 CDS2 COMMD6 GALE HIBADH IL13RA1 ABCC2 CTSH CHN2 PLEC AHCY GDI2 AIF1 SNRNP48 MRPL38 VPS26C PSME2 STX16 ITGB1 TCAF2 AMOTL2 PDHX ARL6IP6 LIN54 RSPH14 CCDC200 RBM28 APOB OPA1 TANK NKD1 ITPK1 UCHL5 SP5 MRGPRX3 ZC3H15 NTMT1 DISC1 ANAPC2 CD63 CTSA STEAP1 SURF6 GLIS2 TPRN ARHGEF16 TF FCHO2 FRMD3 ZC2HC1C DHRS7 DCUN1D3 ADPGK SIL1 HNF1A MRPL18 SH2B1 PUS10 OLFML3 APOF KCTD18 SLC25A45 FUT8 POLR2J3 UBAP2 G6PC1 UMPS PROZ ASB3 STT3B RETREG3 NDUFA6 NHP2 NXT1 KDM1A NUP107 NFKBIA VPS52 MLST8 GTF2H2C SLC30A4 RPS15 NTSR2 MRPL53 IGDCC3 RFX7 STAT5B FANCD2 VARS2 TTC33 MFSD11 NRBP1 PAFAH1B2 ARG1 DTX3L AKIRIN1 ZFP30 NUF2 CDC25C CYP7A1 MST1 TMPRSS6 NUCKS1 GALK1 TRIM44 MAMSTR GOLGA1 CHGB INTS12 TBC1D22A NOTCH2NLA ARL5B RBM45 ZNF846 TXNDC5 RRM2B DNAJC22 NR1H3 UEVLD USP40 PRELID3B ACADM NFYC LTBP3 EVI5 SAXO1 TMEM14A FBXW7 SUCLA2 PSMG4 CIB1 DDIT4 PAH ZNF232 KCNAB2 LAPTM4A ALDOA DSTYK RBBP5 PDK1 CCDC171 RBM7 ARL2BP WFDC3 MCM8 ZNF524 TXNDC15 RAD23B NRDC PACRG EIF5A2 SLC35A3 AMN CRLS1 HNRNPF KRAS ERLEC1 ARFGEF2 CHTF8 SMAP1 OAT AVL9 LACC1 MAZ UBR4 MRPL55 AGK CDC14B MDM4 PFKFB1 SCAF11 ALDH3A2 DSC2 BYSL HNF4G IMPA2 PPP1R3D ATF7 VTA1 NCOA5 LPCAT3 ZSCAN16 SLC7A6OS PWP1 LNPEP ARL14EP COPS6 MTHFR RWDD1 RPP40 ARHGEF12 ENOSF1 SEC13 USP9Y ABHD16A CASC3 BCL2L1 IKZF4 NAGK TRMT6 SCARB1 UGT2B10 ZNF862 USP54 DCAF11 VGLL4 GSTO1 PCCA SEPSECS MGAT2 MAP3K3 CLSPN SSBP1 SLC8B1 MTIF2 MRPL2 ZBTB38 CFB RPS6 ZNF69 MRPS5 SETD2 TRIB3 GNAL CUEDC1 LEMD3 SEZ6L2 TRIM74 C2 ACSM1 GNG5 SNRPD1 ZCCHC7 SLF2 TMEM123 RABGGTA SGTA KMT2D ZNF292 GANAB MRPS31 DOHH ECHDC2 PTPA SAR1B MCOLN1 GGT1 GFI1B GINS1 UPF2 CA5A TAF6L TRMT2A FOXJ3 RBM25 FAM53C OSBPL7 RPRD1B ADGRG7 VPS16 ZNF487 RDH14 SNUPN PCGF5 GBE1 HMGN3 HECTD1 BCL6 VDAC2 PLXNB1 MYL12B SFT2D3 C6orf89 RPS3A SLC25A28 LONP2 PPM1H GTPBP2 HM13 URGCP MASP2 IGF2BP2 FBXO44 ZNF799 CFAP43 CETN3 CCDC142 BARHL1 AVPI1
